Gene lists read by software from the paper's tables and supplementary files (Rummagene). Names were converted to human gene symbols, whatever the organism studied; row order is not kept.

Genes (8): IFNG NOS2 IL6 TNF CCL2 GFAP IL12B HMOX1
Column: v1.xml-Table_1-Gene_Symbol

Paper: PMC7075480
